Paper: PMC9630795 (part 2 of 2)
Gene lists read by software from the paper's tables and supplementary files (Rummagene). Names were converted to human gene symbols, whatever the organism studied; row order is not kept.

Column: mmc1.xlsx-C-term_candidates-Gene
Caption: Supplemental Table S1
Genes (432): AAK1 ACOT9 ACSL3 ADD1 ADD3 AGAP1 AHCYL1 AHSA1 AKAP13 ALMS1 ANXA1 ANXA2 AP3B1 ARFGAP1 ARHGAP1 ARHGAP18 ARHGAP35 ARHGEF16 ARL1 ATE1 ATP6V1A ATXN2L AURKAIP1 BASP1 BCOR BRD2 BRD3 BTF3 BUB1B CACYBP CAD CAMSAP2 CANX CAPZA1 CARMIL1 CAST CAVIN1 CCAR2 CCDC6 CCDC85C CCT8 CD2AP CD44 CDC37 CDCA2 CDKN2AIP CDV3 CEP170 CHAF1A CHD1 CHD8 CHERP CHMP4B CHORDC1 CIAPIN1 CIP2A CIT CLIC1 CNOT12 CNP COMMD8 COPG2 COPZ1 CORO1B CPSF7 CSDE1 CSRP1 CTNNA1 CTNND1 CTPS1 CTTNBP2NL DBNL DCAF13 DDX10 DDX19A DDX19B DDX21 DDX31 DDX52 DDX6 DHX29 DLGAP5 DNAAF2 DNAJB1 DNAJB4 DNM1L DNMBP DNMT1 DUT DYNC1LI2 EEF1B2 EEF1G EFHD2 EGFR EHBP1L1 EHMT2 EIF2A EIF3A EIF3D EIF3G EIF3J EIF4G1 EIF4H ELAVL1 ELL ELP6 ENAH EPB41 EPB41L1 EPB41L2 EPRS1 EPS8L2 ESS2 ESYT1 ETF1 EXOSC10 EZR FHOD1 FLII FSCN1 FUBP1 FUS G3BP1 G3BP2 G6PD GCC2 GCLM GEMIN5 GNL3 GNL3L GOLGA3 GOLGA5 GPKOW GPRIN1 GRK2 GSPT1 GTF3C4 H1-5 HACD3 HDLBP HINT1 HIVEP1 HNRNPA1 HNRNPA2B1 HNRNPC HNRNPH3 HNRNPR HSPE1 ICE1 IDH1 IGBP1 IK INF2 IPO5 IPO7 ITGB1 JMJD1C JUP KARS1 KDM3B KIF11 KIF14 KIF20A KIF21A KIF23 KIF5B KLC1 KLC2 KMT2A KNL1 KNSTRN KPNA3 KPNA4 KPNA6 KPNB1 KRT13 KRT18 KRT73 KRT74 KRT78 KRT8 KTN1 LARP1 LARP1B LARP4 LIMA1 LIMCH1 LMNA LMO7 LPP LRRFIP1 LUC7L LUC7L2 LYPLAL1 MAP4 MAP4K4 MAPRE2 MARK2 MBD4 MCM3AP MED19 MGA MNT MRTFA MRTFB MSN MTHFD1 MYCBP2 NAA50 NACA NBR1 NCAPH NCBP1 NCBP3 NCK1 NIBAN2 NKRF NMT1 NOL11 NONO NR2C1 NR3C1 NUCKS1 NUCLEOLIN NUDC NUDCD3 NUDT5 NUMBL NUP133 NUP153 NUP188 NUP214 NUP50 NUP62 NUSAP1 NXF1 OCIAD1 OSBPL8 PA2G4 PAICS PAIP1 PAK2 PALLD PALM2AKAP2 PARD3 PARP1 PBK PCDH7 PDCD5 PDLIM5 PDLIM7 PGAM1 PGRMC2 PHACTR4 PIH1D1 PLA2G4A PLEKHA5 PLIN3 PNN POLR3C POM121 POM121C POP1 PPME1 PPP1CA PPP1R10 PPP1R12A PPP1R2 PPP3CB PRDX1 PRDX6 PRIM2 PRKDC PRMT7 PRP4K PRPF38B PTPN11 PTPN2 PUF60 PYM1 RAB34 RACGAP1 RAI14 RANBP2 RANBP3 RANGAP1 RARS1 RBM17 RBM22 RCC1 RDX RFX1 RGPD1 RGPD2 RGPD3 RGPD4 RGPD5 RGPD8 ROCK2 RPAP3 RPL13 RPL27 RPL36A RPL39 RPL8 RPS23 RPS27L RPS29 RPS4X RPS6 RRP8 RSRC1 RTF2 RTN4 RUVBL1 S100A11 S100A6 SCML2 SEC24A SEPTIN2 SEPTIN7 SEPTIN9 SF3A1 SFPQ SH3GL1 SH3KBP1 SHTN1 SKP1 SLAIN2 SLC3A2 SLK SMAP1 SNAP23 SNAP29 SNCA SNCG SON SOWAHC SPTBN1 SRP68 SRRM1 SRRM2 SRSF9 SSB STAM STAT1 STIP1 STMN1 STRAP SUGT1 SUMO1 SUPT20H SWAP70 SYAP1 TACC1 TACC2 TAF1 TAF9 TAGLN2 TAGLN3 TARS1 TEAD1 TELO2 TES TFCP2 TGM2 TIPRL TJP2 TKT TLN1 TMPO TMSB10 TNIP1 TOP2A TOR1AIP1 TPM4 TRIM25 TRIM28 TRIP6 TRMT112 TRMT6 TSR1 TUBA1A TUBA3C TUBA3D TUBA3E TUBA4A TUBA8 TUFM TUFT1 TWF1 TXLNG TXNDC9 UBA1 UBAP2L UBE2M UBE2O UBP1 UBTF USP14 USP8 UTP14A UTS2 VAMP3 VAPA VAPB VARS1 VASP VCL VTA1 WARS1 WASHC2A WASHC2C WDR33 WDR44 WIPI2 XIAP YKT6 YTHDF2 YTHDF3 ZBTB21 ZBTB33 ZBTB7A ZBTB9 ZC3HAV1 ZDHHC5 ZFP91 ZFR ZNF148 ZNF281 ZNF687 ZYX

Column: mmc3.xlsx-merged-int_2-Unnamed_3
Caption: Supplemental Table S3
Genes (1876): AARS1 AARS2 ABCB4 ABCD3 ABCE1 ABCF1 ABCF2 ABHD14B ABI1 ABI2 ABLIM1 ABRAXAS2 ACACA ACACB ACAP2 ACAT1 ACAT2 ACBD3 ACIN1 ACLY ACP1 ACSL1 ACSL3 ACTA1 ACTA2 ACTB ACTC1 ACTG1 ACTG2 ACTN1 ACTN2 ACTN4 ACTR1A ACTR1B ACTR3 ADAMTS10 ADAR ADCY10 ADD1 ADH5 ADISSP ADPGK ADRM1 ADSL ADSS2 AFDN AGAP3 AGFG1 AGL AGPS AGTPBP1 AGTRAP AHCY AHCYL1 AHCYL2 AHNAK AHSA1 AIFM1 AIMP1 AIMP2 AIP AK1 AK2 AK4 AKAP1 AKAP12 AKIP1 AKNAD1 AKR1A1 AKR1B1 AKR7A2 AKT1S1 ALB ALDH18A1 ALDOA ALDOC ALG1 ALYREF AMOT AMPD2 ANAPC7 ANKFY1 ANKRD17 ANKRD28 ANKRD53 ANP32A ANP32E ANXA11 ANXA2 ANXA5 ANXA6 ANXA7 AP1B1 AP1G1 AP1M1 AP2A1 AP2B1 AP3B1 AP3D1 APEX1 API5 APIP APLP2 APOA1 APOO APOOL APP ARAP1 ARCN1 ARF3 ARF4 ARF5 ARF6 ARFGAP1 ARFGAP2 ARFIP2 ARHGDIA ARHGEF2 ARIH1 ARIH2 ARL6IP5 ARNT2 ARPC1A ARPC3 ARPC4 ARPC5 ASCC2 ASNS ASPH ATAD3B ATG3 ATG4B ATG9A ATIC ATP1A1 ATP2A2 ATP5F1A ATP5F1B ATP5F1C ATP5F1D ATP5MF ATP5MG ATP5MK ATP5PB ATP5PD ATP5PO ATP6V0D1 ATP6V1A ATP6V1C1 ATP6V1E1 ATP6V1G1 ATP6V1H ATRIP ATXN10 ATXN2 ATXN2L BABAM2 BAG2 BAG4 BAIAP2 BANF1 BAZ1A BAZ1B BAZ2A BCAP31 BCAR1 BCAS2 BCLAF1 BICD2 BLVRB BOLA2 BOP1 BPNT1 BRAT1 BRD2 BRI3 BRIX1 BUB3 BZW1 BZW2 C1QBP C1orf35 C8orf33 CA2 CACNA2D3 CACUL1 CACYBP CAD CALD1 CALM1 CALML5 CALU CAMK2B CAMK4 CAND1 CANX CAP1 CAPRIN1 CAPZA1 CAPZB CARD14 CARM1 CARS1 CASC3 CBFB CBR1 CBX1 CBX3 CBX5 CCAR1 CCAR2 CCDC47 CCDC50 CCDC6 CCDC85C CCNB1 CCT2 CCT3 CCT4 CCT5 CCT6A CCT7 CCT8 CD2AP CD81 CD93 CDC123 CDC37 CDC42 CDC5L CDH2 CDK1 CDK13 CDK2 CDK2AP1 CDK3 CDK4 CDK5 CDK5RAP3 CDK9 CDKN2A CDV3 CENPB CEP170 CEP43 CEP55 CEP97 CETN2 CFAP298 CFL1 CGGBP1 CHCHD3 CHD3 CHD4 CHD5 CHERP CHMP5 CHORDC1 CIAO1 CIP2A CIRBP CKAP2 CKAP4 CKAP5 CKB CKM CKMT1A CLASP1 CLASP2 CLCC1 CLIC1 CLIC4 CLINT1 CLNS1A CLPX CLTA CLTB CLTC CLUH CMBL CMPK1 CNBP CNIH4 CNN2 CNN3 CNOT1 CNOT12 CNOT2 CNOT3 CNOT7 CNP COG3 COL1A2 COL4A4 COMMD3 COMT COPA COPB1 COPB2 COPE COPG1 COPG2 COPS2 COPS3 COPS4 COPS6 COPS7B COPS8 COPS9 COPZ1 CORO1C COX4I1 COX5A COX5B COXFA4 CPNE1 CPNE3 CPOX CPSF3 CPSF6 CPSF7 CRKL CROT CRTAP CS CSDE1 CSE1L CSF1R CSK CSNK1A1 CSNK2B CSRP2 CSTF2 CSTF3 CTNNA1 CTNNB1 CTNND1 CTPS1 CTTN CTU2 CUL2 CUL3 CUL4B CUTA CWC15 CXADR CYC1 CYCS CYFIP2 CYP51A1 CYRIB CZIB DAD1 DAG1 DARS1 DAZAP1 DBN1 DBNL DCD DCTN1 DCTN2 DCTN4 DCTN5 DDB1 DDOST DDRGK1 DDX1 DDX17 DDX18 DDX19A DDX20 DDX21 DDX39A DDX39B DDX3X DDX3Y DDX4 DDX42 DDX46 DDX5 DDX50 DDX52 DDX54 DDX56 DDX6 DDX60 DEFA1 DEK DENR DERL1 DHCR24 DHFR DHX15 DHX29 DHX30 DHX36 DHX37 DHX9 DIABLO DIAPH1 DICER1 DIP2B DIS3 DKC1 DLD DMRT2 DNAAF19 DNAAF5 DNAJA1 DNAJA2 DNAJB1 DNAJC11 DNAJC13 DNAJC7 DNM1L DNM2 DNMT1 DOCK7 DOHH DOLPP1 DPCD DPH2 DPY30 DRAP1 DRG1 DRG2 DSC1 DSG1 DSG2 DSP DTHD1 DTNA DTYMK DXO DYNC1H1 DYNC1I2 DYNC1LI1 DYNC1LI2 DYNC2H1 DYNC2I1 DYNLL1 DYNLT1 E2F7 EBNA1BP2 EBP ECPAS EDC3 EDC4 EDRF1 EEA1 EEF1A1 EEF1A2 EEF1B2 EEF1D EEF1E1 EEF1G EEF2 EFL1 EFTUD2 EHD4 EI24 EIF1 EIF1AX EIF1B EIF2A EIF2AK2 EIF2B1 EIF2S1 EIF2S2 EIF2S3 EIF3A EIF3B EIF3C EIF3D EIF3E EIF3F EIF3G EIF3H EIF3I EIF3J EIF3K EIF3L EIF3M EIF4A1 EIF4A2 EIF4A3 EIF4B EIF4E EIF4G1 EIF4G2 EIF4H EIF5 EIF5A EIF5B EIF6 ELAC2 ELAVL1 ELP1 EMC1 EMC8 EMD EML4 ENAH ENO1 ENSA ENTPD6 EP400 EPB41 EPB41L2 EPB41L3 EPHB6 EPPK1 EPRS1 EPS15 EPS15L1 ERAP2 ERH ERLIN2 ERO1A ERP29 ERP44 ESD ESYT1 ETF1 ETFA EWSR1 EXOC3 EXOC4 EXOC5 EXOSC3 EXOSC6 EYA3 EZR FABP5 FADS6 FAIM FAM120A FAM120B FANCI FARSA FARSB FASN FAT3 FAU FBL FBN2 FBXO7 FDPS FEN1 FERMT2 FGA FGB FGG FHL1 FHL3 FKBP10 FKBP4 FKBP8 FLAD1 FLG2 FLII FLNA FLNB FLNC FLOT1 FMR1 FNBP1 FNDC3A FOXF2 FSCN1 FTH1 FTSJ1 FTSJ3 FUBP1 FUBP3 FUS FXR1 FXR2 G3BP1 G3BP2 GAB1 GALK1 GAMT GANAB GAPDH GAPVD1 GART GBE1 GBF1 GC GCN1 GDI1 GDI2 GEMIN4 GEMIN5 GEMIN6 GFAP GFPT1 GGCT GID8 GIGYF2 GIT2 GLMN GLO1 GLRX3 GLUL GMFB GMPS GNAI2 GNAI3 GNAS GNB1 GNL1 GNL2 GNL3 GNPAT GNPDA1 GNPNAT1 GOLGA5 GOPC GPATCH1 GPATCH4 GPHN GPHRB GPI GPR179 GPR50 GPS1 GPX8 GRB2 GRPEL1 GRSF1 GRWD1 GSDMA GSK3B GSN GSPT1 GSTM3 GSTO1 GSTP1 GTF2I GTF3C1 GTF3C3 GTF3C4 GTF3C5 GTPBP1 GTPBP4 GYS1 H1-0 H1-10 H1-2 H1-3 H1-4 H2AC11 H2AC12 H2AC14 H2AC18 H2AC20 H2AC25 H2AC4 H2AC6 H2AC7 H2AJ H2AX H2AZ1 H2AZ2 H2BC11 H2BC12 H2BC17 H2BC21 H2BC26 H2BC3 H3-3A H3C1 H3C15 H4C1 HACD3 HADHA HAT1 HAUS4 HAUS6 HAUS7 HAUS8 HBA1 HBS1L HCFC1 HDAC1 HDAC2 HDLBP HEATR1 HEATR3 HEATR6 HECTD1 HECTD3 HELQ HELZ HERC1 HERC6 HGS HIGD1A HIP1R HK1 HLA-A HLA-B HLA-C HM13 HMGB1 HMGB2 HMOX2 HNRNPA0 HNRNPA1 HNRNPA1L2 HNRNPA2B1 HNRNPA3 HNRNPAB HNRNPC HNRNPD HNRNPDL HNRNPF HNRNPH1 HNRNPH2 HNRNPH3 HNRNPK HNRNPL HNRNPM HNRNPR HNRNPU HNRNPUL1 HNRNPUL2 HOOK1 HOOK3 HPRT1 HRG HRNR HSD17B10 HSD17B12 HSD17B4 HSDL1 HSP90AA1 HSP90AB1 HSP90B1 HSPA14 HSPA1A HSPA1B HSPA1L HSPA4 HSPA4L HSPA5 HSPA6 HSPA8 HSPA9 HSPB1 HSPBP1 HSPD1 HSPH1 HTATSF1 HUWE1 HYPK IARS1 IFT27 IFT57 IGF2BP1 IGF2BP2 IGF2BP3 IKBIP ILF2 ILF3 IMPDH2 INTS3 INTS7 IPO4 IPO5 IPO7 IPO8 IPO9 IQGAP1 IRS4 IST1 ISY1 ITIH3 ITPA JAGN1 JAK1 JAKMIP1 JPT2 JUP KARS1 KCMF1 KCNJ2 KCTD12 KCTD5 KHDRBS1 KHDRBS3 KHSRP KIAA1549 KIF11 KIF21A KIF5B KIFAP3 KLC1 KLC2 KNOP1 KPLCE KPNA1 KPNA2 KPNA3 KPNA4 KPNA6 KPNB1 KPRP KRT1 KRT10 KRT13 KRT14 KRT15 KRT16 KRT17 KRT19 KRT2 KRT25 KRT27 KRT28 KRT3 KRT31 KRT4 KRT5 KRT6A KRT6B KRT6C KRT7 KRT71 KRT72 KRT73 KRT75 KRT76 KRT77 KRT78 KRT79 KRT8 KRT80 KRT84 KRT9 KTN1 LAMTOR1 LANCL1 LANCL2 LARP1 LARP4 LARP4B LARS1 LAS1L LASP1 LBR LCE1F LCE2B LDHA LDHB LEMD3 LETM1 LGALS7 LIMA1 LIMK1 LMAN1 LMAN2 LMNA LMNB1 LMNB2 LOC102724594 LRPPRC LRRC59 LRRFIP1 LSM1 LSM12 LSM14A LSM3 LSR LTA4H LTV1 LUC7L2 LUC7L3 LUZP1 LYAR LYPLA2 MACROH2A1 MACROH2A2 MAD2L1 MAGED1 MAGED2 MAGOH MAGT1 MALT1 MAP1B MAP4 MAP4K5 MAP7D1 MAPK1 MAPK13 MAPK1IP1L MAPK3 MAPK4 MAPK6 MAPRE1 MAPRE2 MAPRE3 MAPT MARCKSL1 MARVELD2 MAT2A MATR3 MAVS MBD3 MCCC1 MCM2 MCM3 MCM4 MCM5 MCM6 MCM7 MCRIP1 MCTS1 MDC1 MDH1 MDH2 MEA1 MGST2 MGST3 MIA3 MIF MISP MKI67 MLEC MLLT11 MOB1B MOB4 MOGS MPP1 MPRIP MRE11 MRPL10 MRPL13 MRPL21 MRPL28 MRPL37 MRPL39 MRPL45 MRPS27 MSH2 MSH6 MSI2 MSN MT-ATP6 MT-CO2 MTA1 MTA2 MTAP MTDH MTHFD1 MTHFD1L MTMR14 MTMR6 MTOR MTPN MTREX MTX1 MYBBP1A MYCBP MYCBP2 MYDGF MYH10 MYH11 MYH9 MYL12B MYL6 MYO1B NAA10 NAA15 NACA NAE1 NAMPT NAP1L1 NAP1L4 NAPA NAPG NARS1 NASP NAT10 NCAPD2 NCAPG NCAPH NCBP1 NCK1 NCKAP1 NCOR2 NDEL1 NDFIP1 NDUFA8 NDUFAF2 NDUFAF7 NDUFB10 NDUFS1 NDUFS8 NEDD4L NEFL NEFM NEK9 NF1 NFKB1 NHERF1 NHLRC2 NIFK NIT2 NMD3 NME1 NME2 NME3 NMT1 NOAZFP NOC2L NOC3L NOM1 NOMO3 NONO NOP2 NOP56 NOP58 NPLOC4 NPM1 NPM3 NSF NSUN2 NT5C2 NTMT1 NUB1 NUCLEOLIN NUDC NUDT12 NUDT21 NUF2 NUFIP2 NUMA1 NUMB NUP107 NUP133 NUP153 NUP155 NUP160 NUP205 NUP214 NUP43 NUP62 NUP85 NUP88 NUP93 NUP98 NXN OAT OCIAD1 OCLN ODAD3 OGA OGT OLA1 OR14L1 ORC4 ORC5 OSBP OSBPL9 OSTC OSTF1 OTOL1 OTUB1 OTUD4 OXSR1 P3H1 P4HA1 PA2G4 PABPC1 PABPC1L2A PABPC3 PABPC4 PABPC4L PACSIN2 PAFAH1B1 PAG1 PAICS PAIP1 PAPOLG PARK7 PARP1 PAWR PC PCBP1 PCBP2 PCBP3 PCCA PCDHAC1 PCM1 PCMT1 PCNA PDAP1 PDCD11 PDCD5 PDCD6 PDCD6IP PDCL3 PDHA1 PDIA3 PDIA4 PDIA6 PDLIM1 PDLIM5 PDLIM7 PDXK PDXP PEBP1 PEF1 PELO PELP1 PES1 PEX19 PEX3 PEX5 PFDN2 PFDN5 PFDN6 PFKL PFKP PFN1 PFN2 PGAM1 PGAM5 PGD PGK1 PGRMC1 PHB1 PHB2 PHGDH PHPT1 PI4KA PICALM PIGK PIGU PIK3C2A PIN4 PITPNB PITRM1 PJA1 PJA2 PKHD1L1 PKM PKN2 PKP2 PLAA PLCG1 PLEC PLK1 PLS3 PLSCR1 PMM2 PNKD PNMA2 POLDIP3 POLR1C POLR1F POLR1G POLR2A POLR2B POLR2C POLR2E POLR2H POLR3A PPA1 PPA2 PPFIA1 PPIA PPIB PPIH PPIL3 PPIL4 PPM1G PPP1CA PPP1CB PPP1CC PPP1R12A PPP1R9B PPP2CB PPP2R1A PPP3CA PPP4C PPP4R1 PPP5C PPP6C PPRC1 PRAMEF2 PRC1 PRDX1 PRDX2 PRDX3 PRDX4 PRDX5 PRDX6 PREP PRKAA2 PRKACA PRKAR1A PRKAR2A PRKCI PRKCSH PRKDC PRKRA PRMT1 PRMT3 PRMT5 PRP4K PRPF19 PRPF31 PRPF40A PRPF6 PRPF8 PRPS1 PRPSAP2 PRRC2A PRRC2C PRSS1 PRSS3 PSEN2 PSMA1 PSMA2 PSMA4 PSMA6 PSMB1 PSMB3 PSMB5 PSMC1 PSMC2 PSMC3 PSMC4 PSMC5 PSMC6 PSMD1 PSMD10 PSMD11 PSMD12 PSMD13 PSMD14 PSMD2 PSMD3 PSMD4 PSMD7 PSMD8 PSME1 PSME2 PSME3 PSMF1 PSMG1 PSTPIP2 PTBP1 PTBP2 PTCD3 PTGES3 PTGFRN PTPN1 PTPN12 PTPN23 PTRH2 PUF60 PUM1 PURB PWP2 PXN PYGB PYGL PYM1 QKI QNG1 R3HDM1 R3HDM4 RAB10 RAB11A RAB14 RAB1A RAB1B RAB21 RAB35 RAB3GAP1 RAB3GAP2 RAB5C RAB7A RAB8A RABGGTA RABGGTB RABL6 RAC2 RACK1 RAD23B RALY RALYL RAN RANBP1 RANBP10 RANBP2 RANGAP1 RAP1B RAP2A RAPGEF6 RARS1 RBBP4 RBBP5 RBBP7 RBM12 RBM14 RBM25 RBM26 RBM3 RBM39 RBM4 RBM4B RBM8A RBMX RBX1 RCC1 RCC2 RCN1 RCN2 RDX RECQL RELA RELT REPS1 RFC2 RFC3 RHBDD2 RHEB RHOA RHOB RHOG RHPN1 RICTOR RIF1 RIMS2 RIOK1 RIOX2 RIPK1 RLIM RMDN3 RNF114 RNF138 RNF17 RNF40 RNF5 RNH1 RNPEP RNPS1 RPA1 RPA2 RPAP3 RPF2 RPL10 RPL10A RPL11 RPL12 RPL13 RPL13A RPL14 RPL15 RPL17 RPL18 RPL18A RPL19 RPL21 RPL22 RPL23 RPL23A RPL24 RPL26 RPL27 RPL27A RPL28 RPL29 RPL3 RPL30 RPL31 RPL32 RPL34 RPL35 RPL35A RPL36 RPL36A RPL37 RPL37A RPL38 RPL4 RPL5 RPL6 RPL7 RPL7A RPL8 RPL9 RPLP0 RPLP1 RPN1 RPN2 RPRD1B RPS10 RPS11 RPS12 RPS13 RPS14 RPS15 RPS15A RPS16 RPS17 RPS18 RPS19 RPS2 RPS20 RPS21 RPS23 RPS24 RPS25 RPS26 RPS27 RPS27A RPS3 RPS3A RPS4X RPS5 RPS6 RPS7 RPS8 RPS9 RPSA RPTOR RRAGC RRBP1 RRM1 RRP1 RRP12 RRP1B RRS1 RSL1D1 RSU1 RTCA RTCB RTRAF RUVBL1 RUVBL2 S100A11 S100A7 S100A8 S100A9 SACK1D SAFB SAFB2 SAMD4B SAR1A SAR1B SBDS SCAMP3 SCD SCFD1 SCRIB SCRN1 SCYL1 SDCBP SDHA SDHB SEC11A SEC13 SEC16A SEC22B SEC23A SEC23IP SEC24A SEC24B SEC24C SEC31A SEC61A1 SEC63 SEL1L SENP7 SEPTIN11 SEPTIN2 SEPTIN6 SEPTIN7 SEPTIN9 SERBP1 SERPINB12 SERPINB3 SERPINH1 SF1 SF3A1 SF3B1 SF3B2 SF3B3 SFN SFPQ SFXN1 SH3BP4 SH3GL1 SH3GLB1 SHMT2 SHOX SHOX2 SHROOM3 SKA1 SKA2 SKIC3 SKIC8 SLC16A1 SLC1A5 SLC22A12 SLC25A11 SLC25A3 SLC25A4 SLC25A5 SLC25A6 SLC30A5 SLC35F2 SLC38A2 SLC75A1 SLCO5A1 SMAD1 SMAD2 SMAD3 SMARCA5 SMARCB1 SMC1A SMC2 SMC3 SMC4 SMS SMU1 SNAP29 SNAPIN SND1 SNRNP200 SNRNP40 SNRNP70 SNRPB SNRPD1 SNRPD2 SNRPD3 SNRPE SNRPF SNU13 SNW1 SNX1 SNX27 SNX3 SNX5 SNX6 SNX9 SON SORD SPAG9 SPART SPATS2L SPC24 SPC25 SPCS2 SPCS3 SPDL1 SPON1 SPR SPRR1B SPRR2E SPTAN1 SPTBN1 SRI SRM SRP19 SRP68 SRP72 SRPK1 SRPK2 SRPRB SRR SRRM1 SRRM2 SRRT SRSF1 SRSF10 SRSF11 SRSF2 SRSF3 SRSF6 SRSF7 SRSF9 SSBP1 SSR3 SSRP1 SSU72 ST13 STAG2 STAM STAM2 STAT2 STAU1 STIP1 STK25 STK4 STMN1 STOML2 STRAP STRBP STRN3 STT3A STT3B STUB1 STX10 STX12 STX18 STX7 SUB1 SUGT1 SUMO1 SUMO2 SUPT16H SUPT5H SYAP1 SYNCRIP SYNE1 SYNGR2 SYP TAB1 TACC3 TAF1 TAF15 TAGLN2 TARDBP TARS1 TBC1D10B TBC1D15 TBC1D4 TBC1D7 TBCA TBCB TBCD TBCE TBL2 TBL3 TCERG1 TCOF1 TCP1 TDRKH TECR TES TEX10 TEX264 TFAM TFCP2 TFG TGM1 THOC2 THOC6 THRAP3 TIA1 TIAL1 TIGAR TIMM17B TIMM23 TIMM50 TJP1 TJP2 TK1 TKT TLE1 TLE3 TLN1 TMED10 TMED9 TMEM192 TMEM33 TMEM38B TMEM43 TMPO TMX2 TNFAIP8 TNPO1 TNPO3 TOMM20 TOMM34 TOMM70 TOP1 TOP2A TOP2B TOR1AIP1 TP53 TP53BP2 TPD52 TPD52L2 TPI1 TPM3 TPR TPT1 TRA2B TRAFD1 TRAP1 TRIM25 TRIM28 TRIP10 TRIP13 TRMT1 TRMT112 TRMT1L TRMT61A TSFM TSG101 TSLIG3A TSLIG3B TSPAN6 TSR1 TTC4 TTC9C TTI1 TTK TTLL12 TTN TUBA1A TUBA1B TUBA1C TUBA3C TUBA3D TUBA3E TUBA4A TUBA8 TUBAL3 TUBB TUBB1 TUBB2A TUBB2B TUBB3 TUBB4A TUBB4B TUBB6 TUBG1 TUFM TUT4 TUT7 TXLNA TXLNG TXN TXNDC17 TXNDC5 TXNDC9 TYMS U2AF2 U2SURP UBA1 UBA5 UBAP2 UBAP2L UBE2C UBE2D3 UBE2G2 UBE2L3 UBE2M UBE2N UBE3C UBL5 UBR4 UBTF UBXN4 UCHL1 UCHL3 UCHL5 UEVLD UFD1 UHRF1 UNC45A UPF1 UQCR10 UQCRC1 UQCRC2 USP10 USP14 USP15 USP16 USP19 USP24 USP5 USP7 USP9X UTP15 UTP18 UTRN VAMP7 VAMP8 VAPA VAPB VARS1 VBP1 VCL VCP VDAC1 VDAC2 VDAC3 VIM VKORC1 VPS13B VPS18 VPS26A VPS28 VPS35 VPS37A VPS37B VPS37C VPS4A VPS4B VPS50 VPS51 VRK1 VTA1 VTN WARS1 WASF2 WASF3 WBP2 WDHD1 WDR1 WDR12 WDR3 WDR36 WDR41 WDR44 WDR6 WDR77 WDR82 WNK1 XPO1 XPO5 XPO7 XPOT XRCC5 XRCC6 XRN2 YARS1 YBX1 YBX3 YIF1A YIPF2 YIPF5 YLPM1 YTHDF1 YTHDF2 YTHDF3 YWHAB YWHAE YWHAG YWHAH YWHAQ YWHAZ YY1 ZC3H11A ZC3H15 ZC3H4 ZC3HAV1 ZC3HAV1L ZFR ZFYVE16 ZMPSTE24 ZNF124 ZNF207 ZNF341 ZNF346 ZNF485 ZNF503 ZNF598 ZNF665 ZNF689 ZNF703 ZPR1 ZRANB2 ZW10 ZYX

Column: mmc3.xlsx-List_of_candidates-Gene
Caption: Supplemental Table S3
Genes (273): AARS1 ABCE1 ABI2 ACACA ACACB ACAT1 ACLY ACP1 ACTN1 ACTN2 ACTN4 ACTR1A ACTR1B ADSL ADSS2 AHCY AIMP2 AK2 AKR1A1 AKR1B1 ALDOA ALDOC ANP32E ANXA2 AP3B1 ARHGDIA ARIH2 ASNS ASPH ATP2A2 ATP6V1H CALM1 CALU CBR1 CCT2 CDC37 CDC42 CDV3 CEP43 CFL1 CHORDC1 CKB CKMT1A CLASP2 CLTA CLTC CNN3 CSDE1 CSK CTPS1 CTTN CUTA DBN1 DBNL DCTN2 DDX39A DDX3X DDX3Y DDX6 DNAJA1 DNM1L DRG1 DSG2 EEF1A1 EEF1A2 EEF1G EFTUD2 EIF1 EIF2S1 EIF3C EIF3D EIF3E EIF3I EIF3J EIF3K EIF3L EIF4A1 EIF4A2 EIF4B EIF4G1 EIF5 EIF5A ENSA EPB41L2 ERP29 ESD EWSR1 EZR FARSB FKBP4 FLNC FUBP3 FUS FXR2 G3BP1 GAPDH GC GDI2 GEMIN5 GFAP GFPT1 GIGYF2 GNAI2 GNAI3 GNL3 GPS1 H1-3 HBS1L HDLBP HGS HNRNPA0 HNRNPA2B1 HNRNPA3 HNRNPF HNRNPH1 HNRNPH3 HNRNPR IGF2BP1 IMPDH2 IPO4 IPO7 IRS4 IST1 JPT2 KCTD12 KHDRBS1 KIF11 KIFAP3 KLC1 KPNA2 KPNA3 KPNB1 LARP1 LASP1 LTA4H MAP1B MAP4 MAPRE1 MAPRE2 MSN MTHFD1 MYL6 NARS1 NME1 NUFIP2 OTUB1 PABPC1 PABPC4 PACSIN2 PAFAH1B1 PAICS PC PCCA PDCD6IP PDLIM1 PEF1 PFN1 PGD PGK1 PGRMC1 PHGDH PICALM PLS3 PPIA PPP2CB PRDX1 PRDX2 PRDX6 PRMT1 PSMA4 PSMC2 PSMC3 PSMC4 PSMC6 PSMD1 PSMD4 PSME3 PUM1 PYGL PYM1 RAB1A RAB1B RAB5C RAB7A RACK1 RAN RAP1B RARS1 RBM14 RBMX RDX RHOA RPA2 RPL10A RPL11 RPL17 RPL3 RPL32 RPL4 RPL5 RPL8 RPS11 RPS12 RPS16 RPS17 RPS18 RPS2 RPS20 RPS25 RPS3 RPS3A RPS4X RPS5 RPS6 RPS9 RPSA SEC24B SEC24C SEC31A SERBP1 SLC25A5 SNAP29 SNRNP70 SPART SRP68 STIP1 STRAP STUB1 STX12 SUGT1 TAF15 TAGLN2 TBCB TCP1 TFCP2 TFG TOMM34 TOMM70 TSG101 TUBA1A TUBA1B TUBA1C TUBA3C TUBA3D TUBA3E TUBA4A TUBA8 TUBAL3 TUBB TUBB1 TUBB2A TUBB2B TUBB3 TUBB4A TUBB4B TUBB6 UBAP2 UBAP2L UBE2L3 UPF1 USP10 USP9X VCL VCP VPS35 WDR1 WDR44 YTHDF2 YTHDF3 YWHAB YWHAG YWHAH ZC3H15
